Paper: PMC5659969
Gene lists read by software from the paper's tables and supplementary files (Rummagene). Names were converted to human gene symbols, whatever the organism studied; row order is not kept.

Column: v1.xml-Table_1-Gene
Genes (21): GJC3, GJA9, GJC2, GJD2, GJA4, GJB1, GJB3, GJA8, GJB2, GJA10, GJB6, GJB7, GJE1, GJA3, GJD3, GJA1, GJC1, GJA5, GJB5, GJD4, GJB4
